Paper: PMC11098960
Source: Rummagene, which extracts columns of genes from supplementary tables. Genes are given as human symbols even where the study used another organism, and not in the table's order.

Column: mmc2.xlsx-Table_S3-gene_name
Genes (336): ABCB4 ABHD6 ACOX1 AFF4 AGTRAP ALDH6A1 ALG1 AMDHD2 AMZ2 ANKFN1 AP5Z1 APEX1 ARFGEF2 ARHGAP12 ARHGEF18 ARMCX6 ARPC5 ASPSCR1 ATP2B1 ATP6V1A ATP6V1G1 ATP6V1H ATXN2 AUTS2 AXIN1 BAX BLOC1S1 BMPR2 BRCA1 BROX BTF3 C11orf58 C19orf47 CACFD1 CAPN10 CASP9 CBX6 CCAR1 CCDC191 CCDC30 CCDC57 CCNF CCNG2 CCNT1 CDK20 CDK4 CDK7 CDKL3 CDON CENPA CEP162 CEP350 CHAF1A CHCT1 CLCN6 CLCN7 CLEC16A CLNK CNPPD1 CNTNAP2 COA7 COL18A1 COMMD4 COQ4 CPLX2 CPT1A CRADD CSTB CUL5 CYTH3 D2HGDH DAB1 DCTN4 DENND6A DEPDC1 DHPS DIP2B DNAAF1 DNAAF5 DNAJC16 DOK5 DOLK DPP6 DRC11 DRC3 DVL2 EBF3 EEF1A1 EFCAB10 EFHB EIF3E EIF4B EIF4G1 EMC2 EME1 EPB41L3 EPHB1 ERP29 FADS2 FAM114A1 FAM117A FAM13A FBXL7 FDX2 FEN1 FKBP5 FMR1 FNDC3A FNDC7 FOXM1 FSIP1 FTCD FTL GAA GABARAP GALNS GET4 GGN GIGYF2 GLA GLYR1 GNA13 GNB2 GNPTG GNS GPHRA GPR176 GRID2IP GRK5 GSG1L GTF2A1 GTF2H1 GUF1 HACL2 HCN4 HDAC5 HEXA HNF4G HNRNPA3 HNRNPC HNRNPH2 HOXA3 HPS5 HSDL1 HSPBAP1 ID2 IGF2R ILF3 INSIG1 ISLR2 ITPKB KAT5 KATNIP KCNJ10 KCNQ3 KDM4C KIAA0513 KIAA1671 KLF16 KLF6 KLHL12 KMT5B KREMEN1 LACTB2 LAMP1 LAMTOR1 LATS2 LEFTY2 LIN52 LMTK3 LNPK LRBA LRP1B LRRC23 LRRC37A3 LTAP1 MAFG MAPK3 MARCHF1 MARCHF8 MCOLN1 MCRIP1 MED13L MED28 MICOS13 MORC2 MRPL27 MRPS2 MTM1 MYO18A MYOF MYPN NAA50 NAPA NDUFA10 NFAT5 NSMCE2 NTMT1 NUDCD3 NUP188 OGDHL ORAI1 OSGEP OTUD7B PDZD2 PET117 PHF20 PHF20L1 PHF3 PIAS4 PICALM PIP4K2C PIP5K1A PKIG PKN1 PLBD2 PLD3 PLXNA4 PMVK PPP1R15A PRDM1 PRKCH PSME3IP1 PTBP1 PTN PTPDC1 PTPRD PWP1 QTRT1 QTRT2 RAB21 RAB3GAP2 RAB5A RAB5B RAD9A RASAL2 RBFOX3 RC3H2 RCBTB1 RELB RFX7 RGL1 RIC1 RIMOC1 RNASEK RNF213 RNF220 RNLS ROBO2 ROR1 RRAGB RRAGC RSPRY1 RXRA RYR1 SAE1 SBNO1 SCPEP1 SEMA6D SENP1 SGO1 SIRT1 SLC12A6 SLC24A2 SLC25A32 SLC25A6 SLC33A1 SLC35F6 SLC36A1 SLC49A4 SLC61A1 SLIT3 SMARCD3 SNRPA SNUPN SORBS2 SOX6 SP4 SPOCD1 SPPL3 SPRED1 STK17B SUB1 SUPV3L1 SYT2 SZT2 TACC3 TADA1 TAF6L TBC1D30 TEN1 TIMM13 TMC6 TMEM116 TMEM134 TMEM258 TMEM64 TNFAIP3 TNPO2 TOM1L2 TOX TRIM55 TRPM4 TRUB2 TSNARE1 TSR3 TUBA1C TUG1 TULP3 UBAP2 UBE2B UBE2Q1 UBE4B UQCRC2 USP28 USP9X VAV2 VPS26A VPS33A WASHC2A WASHC2C WASHC5 WDR62 WDR81 WWP2 XKR9 ZBED6 ZC3H11A ZC3H18 ZFHX3 ZFYVE26 ZNF507 ZNF512 ZNF706 ZNF789 ZNF84
